Paper: PMC12619534 (part 1 of 2)
Source: Rummagene, which extracts columns of genes from supplementary tables. Genes are given as human symbols even where the study used another organism, and not in the table's order.

Column: supplementary_table_s4_deg_list_for_expression_based_clusters_bbaf603.xlsx-breast_cancer_up-Unnamed_3
Genes (185): ABCC11, ABCD3, ABTB2, ADAMTS19, AFF3, AGBL4, ALCAM, ANK3, ANKRD6, ANKS1B, APBB2, ARHGAP24, ARHGAP26, ARHGAP30, ARL15, ASTN2, ATP8A2, ATXN1, AUTS2, B3GALT5, BACH1, BCAS1, BCL2, BICD1, CADM2, CADPS2, CATSPERB, CCSER1, CDH1, CDH10, CDHR3, CDK14, CEMIP2, CENPP, CHSY3, CLSTN2, CNTN1, COL12A1, COLQ, CPEB2, CSAD, CTNND2, DACH1, DAPK2, DENND1B, DENND5B, DIAPH2, DNM3, DOCK8, DST, DTNA, EEIG2, EFNA5, EGLN3, EPB41L4A, EPHA6, ERBB4, ESR1, FAM110B, FARP1, FAT1, FBXO32, FGF13, FGFR1, FHIP1A, FHIT, FMN1, FOXO1, FOXP2, FREM2, FRMD3, FRMD5, FRMD6, GHR, GPC5, GPC6, GPR158, GREB1, GREB1L, GRIP1, GULP1, HECW2, HIPK2, HS6ST3, IGF1R, IMMP2L, INPP4B, ITPR1, KALRN, KCNH1, KCNMA1, KITLG, KYNU, LAMA3, LARGE1, LDLRAD4, LIMCH1, LONRF2, LRP2, LSAMP, LTBP1, LYPD6B, LYST, MACC1, MACROD2, MAN1A1, MAP2, MAST4, MATN2, MB21D2, MBOAT1, MCC, MECOM, MID1, MMP16, MT-ND6, MYH9, MYO1B, MYO1E, NAALADL2, NALF1, NAV2, NCAM2, NCKAP5, NEDD9, NHS, NKAIN1, NOS1AP, NPNT, NR6A1, NRXN3, NXN, OPHN1, PALLD, PARD3B, PDE10A, PDE3B, PDE4D, PODXL, POLQ, PPM1E, PPM1H, PPP3CA, PRAG1, PRICKLE2, PRIM2, PRKG1, PTPRM, RAD51B, RALYL, RANBP17, RBFOX1, RBPMS, RHOBTB1, RND1, ROBO1, RORA, SAMD12, SAMD4A, SHISA9, SLC24A3, SLC26A2, SLC7A8, SMYD3, SNX25, SSBP2, STARD13, SYBU, SYT1, SYTL2, TCF7L1, TENM3, TGFBR3, THSD4, TIAM1, TMEM117, TMEM164, TMEM178B, TRPS1, TTC28, VTCN1, WWOX, ZBTB20, ZNF704, ZSWIM6

Column: supplementary_table_s4_deg_list_for_expression_based_clusters_bbaf603.xlsx-breast_cancer_up-Unnamed_6
Genes (44): ANKRD37, ANXA2, CCL2, CDKN1A, CDSN, CHI3L2, CLEC3A, COL3A1, COXFA4L3, CPE, DHRS2, F3, FABP7, FBXO32, FHL2, GAL, GPNMB, H1-2, H2BC4, H4C8, HOPX, ID3, IL32, KRT14, KRT16, LXN, MATN2, MMP16, MUCL1, MYLK, NKAIN1, PCP4, PLA2G2A, PRSS23, RARRES1, S100A8, S100A9, SELENOM, SLC7A8, SNCG, SSTR2, TMEM40, TMPRSS3, TUBA1A

Column: supplementary_table_s4_deg_list_for_expression_based_clusters_bbaf603.xlsx-breast_cancer_up-Unnamed_9
Genes (13): BRINP3, CEACAM6, CLIC3, COL21A1, KRT81, MALRD1, MGP, PLXDC2, S100P, SPINK4, TFF1, TFF3, ZNF385D

Column: supplementary_table_s4_deg_list_for_expression_based_clusters_bbaf603.xlsx-breast_cancer_up-Unnamed_12
Genes (17): ANGPT1, ANP32E, CNTN1, DDIT4, EMCN, H2AC25, HMGN2, LRP1B, MMP16, MT2A, PDE4D, PPP1R3A, PTTG1, RHOBTB1, ROBO1, TEX14, THSD7B

Column: supplementary_table_s4_deg_list_for_expression_based_clusters_bbaf603.xlsx-breast_cancer_up-Unnamed_15
Genes (119): ACAT2, ANLN, ANP32E, ARHGAP11A, ARL6IP1, ASPM, AURKA, AURKB, BIRC5, BUB1B, CA8, CCNA2, CCNB1, CCNB2, CDC20, CDC25C, CDCA3, CDCA8, CDK1, CDKN3, CENPE, CENPF, CENPM, CENPN, CENPU, CEP55, CIT, CKS2, CLSPN, CNIH2, DDX39A, DEK, DEPDC1, DHFR, DIAPH3, DLGAP5, DTYMK, DUT, EZH2, FBXO5, GAS2L3, GMNN, GPSM2, GTSE1, H1-10, H2AZ1, HJURP, HMGB1, HMGB2, HMGB3, HMGN2, HMMR, KCND2, KIF11, KIF14, KIF18B, KIF20A, KIF20B, KIF23, KIF2C, KIF4A, KIFC1, KNL1, KNSTRN, KPNA2, LMNB1, MAD2L1, MELK, MKI67, MND1, MT1A, MT2A, MYBL2, NCAPG, NCAPG2, NCMAP, NDC80, NEK2, NUF2, NUP210L, NUSAP1, PBK, PCLAF, PDE10A, PEG10, PHF19, PHGDH, PIF1, PLK1, PRC1, PRIM1, PRR11, PSMB9, PSRC1, PTMA, PTTG1, RANBP1, RRM2, SACK1D, SGO1, SGO2, SMC4, SPC25, STMN1, TACC3, TK1, TM4SF1, TMPO, TOP2A, TPX2, TUBA1B, TUBA1C, TUBB, TUBB4B, TYMS, UBE2C, UBE2S, UBE2T, ZWINT

Column: supplementary_table_s4_deg_list_for_expression_based_clusters_bbaf603.xlsx-breast_cancer_up-Unnamed_18
Genes (108): ABCC4, ACAT2, AGBL4, ATAD2, AURKB, BIRC5, BRCA1, BRIP1, BRME1, BUB1B, CCNA2, CCNE2, CDCA3, CDK1, CDT1, CENPM, CENPN, CENPU, CEP55, CIT, CLSPN, CNIH2, DEK, DHFR, DIAPH3, DNMT1, DTL, DTYMK, DUT, E2F1, EXO1, EZH2, FAM111A, FAM111B, FBXO5, GINS2, GMNN, GTSE1, H1-10, H1-5, H2AC20, H2AZ1, H4C3, HELLS, HJURP, HMGB2, KIF11, KIF18B, KIF2C, KIF4A, KIFC1, KNL1, LAT2, LMNB1, MAD2L1, MCM10, MCM3, MCM5, MCM7, MELK, MGP, MKI67, MND1, MYBL2, NASP, NCAPG, NCAPG2, NCMAP, NDC80, NUF2, NUSAP1, OPRD1, OTULINL, PBK, PCLAF, PCNA, POLD3, POLQ, PPM1E, PRC1, PRIM1, RAD51, RARB, RBL1, RGS22, RNF157, RRM2, SDK1, SFN, SGO1, SIVA1, SPC25, SPMIP8, STMN1, SYNE2, TACC3, TK1, TMPO, TNF, TOP2A, TRIM22, TUBA1B, TUBB, TYMS, UBE2C, UBE2T, WDR76, ZWINT

Column: supplementary_table_s4_deg_list_for_expression_based_clusters_bbaf603.xlsx-breast_cancer_down-Unnamed_3
Genes (106): ACAT2, ACTG1, ADIRF, AGR2, BEX3, BIRC5, BST2, CALM1, CCNB2, CDKN3, CENPM, CENPN, CHAC1, CHCHD7, CKB, CKS2, CLIC3, CNIH2, COX6C, CRABP1, CRABP2, DBI, DEK, DTYMK, DUT, EIF4EBP1, FABP5, FTH1, FTL, GAL, GAPDH, GCHFR, GDPD3, GINS2, GMNN, GSTM3, H1-10, H1-2, H1-5, H2AC20, H2AJ, H2AZ1, H4C3, HBA1, HMGB1, HMGB2, HMGB3, HMGN2, HSPB1, ISG20, KRT18, KRT81, MAD2L1, MDK, MESP1, MGP, MSMB, MT1X, MT2A, MYL9, NEK2, NME4, NUCLEOLIN, NUPR1, PCLAF, PHF19, PHLDA2, PLAAT4, PRDX1, PSMB9, PTMA, PTTG1, PYCARD, RANBP1, RPL22L1, RPS8, S100A1, S100A10, S100A14, S100A4, S100A6, S100A8, S100P, SELENOM, SFN, SIVA1, SMIM22, SMIM5, SNCG, SPINK4, STMN1, TAGLN2, TEX19, TFF1, TFF3, TK1, TMSB4X, TSTD1, TUBA1B, TUBB, TUBB4B, TYMS, UBE2C, UBE2S, UBE2T, ZWINT

Column: supplementary_table_s4_deg_list_for_expression_based_clusters_bbaf603.xlsx-breast_cancer_down-Unnamed_6
Genes (177): ADAMTS19, AGBL4, AKT3, AMZ1, ANGPT1, ANKS1B, ANLN, ANP32E, APBB2, ARHGAP11A, ASPM, ATAD2, AURKA, AURKB, BCL2, BIRC5, BMPR1B, BRCA1, BRINP3, BRIP1, BRME1, BUB1B, C6orf141, CCNA2, CCNB1, CCNB2, CCNE2, CDC20, CDC25C, CDCA3, CDCA8, CDK1, CDK14, CDKN3, CDT1, CENPE, CENPF, CENPM, CENPN, CENPU, CEP55, CIT, CLSPN, CLSTN2, CNIH2, CNTD1, COL21A1, CREB3L1, DEK, DENND1B, DEPDC1, DHFR, DIAPH3, DLGAP5, DPYD, DTL, EPHA6, ERBB4, ESR1, EXO1, EZH2, FAM111B, FARP1, FBXO5, FOXP2, GAS2L3, GFRA1, GINS2, GMNN, GNG4, GREB1L, GTSE1, H1-5, H2AC20, H4C3, HELLS, HJURP, HMGB2, HMMR, HS6ST3, IGF1R, ITGA2, KAT6B, KCND2, KCNH1, KCNQ5, KCNT2, KIF11, KIF14, KIF18B, KIF20A, KIF20B, KIF2C, KIF4A, KIFC1, KNL1, LARGE1, LMNB1, LRP1B, MACROD2, MAD2L1, MALRD1, MAST4, MCM10, MCM7, MELK, MGP, MKI67, MND1, MOB3B, MPPED1, MT2A, MYBL2, MYRIP, NASP, NAV3, NCAPG, NCAPG2, NCMAP, NDC80, NEK2, NOS1AP, NUF2, NUSAP1, PBK, PCDH19, PCLAF, PCNA, PDE10A, PGR, PHF19, PIF1, PLK1, PLXDC2, POLD3, POLQ, PPP1R3A, PRC1, PRIM1, PRIM2, PRR11, PSRC1, PTPRN2, PTTG1, RAD51, RAD51B, RANBP17, RBL1, ROBO2, RRM2, S100P, SACK1D, SDK1, SGO1, SGO2, SHISA9, SLC5A8, SMC4, SMYD3, SPC25, SYNE2, TACC3, TENM3, TFF1, TFF3, THSD7B, TK1, TMPO, TOP2A, TPX2, TTC28, TTC6, TYMS, UBE2C, WDR76, ZBTB20, ZNF385D

Column: supplementary_table_s4_deg_list_for_expression_based_clusters_bbaf603.xlsx-breast_cancer_down-Unnamed_9
Genes (125): ABCC2, ADD3, ANP32E, ATP1B1, AURKB, B3GALT5, BAMBI, BICD1, BIRC5, CA8, CCNA2, CCNE2, CDCA3, CDK1, CLEC3A, CLSPN, CNIH2, COL12A1, COL3A1, CPE, CYP1A1, CYP1B1, DEPDC1, DHFR, DIAPH2, DLGAP5, EDN1, EFNA5, EGLN3, EPB41L4A, F3, FABP5, FABP7, FAM110B, FAM111B, FBXO32, FHL2, FRMD3, GAS2L3, GMNN, GPC6, GPNMB, GTSE1, H1-5, H4C8, HIPK2, HJURP, HMGB2, HMMR, HOPX, ID3, KALRN, KCNMA1, KIF14, KIF20A, KIF2C, LIMCH1, LMNB1, LMO4, LRP2, LXN, LYST, MAP2, MATN2, MCC, MECOM, MKI67, MMP16, MT2A, MYLK, MYO1B, NAALADL2, NAV2, NCAPG, NDC80, NEDD9, NKAIN1, NUSAP1, PALLD, PBK, PCLAF, PCP4, PDE3B, PDE4D, PEG10, PGM2L1, PHEX, PHF19, PHGDH, PLA2G2A, PLK1, PPM1E, PPP1R3A, PRICKLE2, PRIM1, PRKG1, PRSS23, PSRC1, PTTG1, RANBP3L, RARRES1, RBFOX1, RHOBTB1, RRM2, SACK1D, SCIN, SLC7A8, SPC25, SSTR2, STC2, STMN1, SYBU, TACC1, TMEM178B, TMPRSS3, TNF, TOP2A, TOX3, TSPAN5, TUBA1A, TYMS, UGT2B15, WDR76, ZNF704, ZSWIM6

Column: supplementary_table_s4_deg_list_for_expression_based_clusters_bbaf603.xlsx-breast_cancer_down-Unnamed_12
Genes (35): ABCC11, ABCC2, BCAS1, CCNE2, CDK1, CSAD, CYP4F8, DHRS2, EXO1, FAM111B, FGF13, GDF15, GTSE1, HJURP, HOPX, KIF20A, KIFC1, MCM10, MUCL1, NDC80, PIF1, PLA2G2A, PLK1, PLXDC2, RALYL, RANBP3L, RRM2, S100A1, SERHL2, SPC25, TCF7L1, TSPAN5, TXNIP, WDR76, ZNF704

Column: supplementary_table_s4_deg_list_for_expression_based_clusters_bbaf603.xlsx-breast_cancer_down-Unnamed_15
Genes (75): ABCC11, ABCC2, ALDH3B2, ARL15, B3GALT5, BACH1, BCAS1, CCSER1, CDHR3, CNTN1, CPEB2, CSAD, CYP4F8, DHRS2, DNM3, DTL, DTNA, EFNA5, EPB41L4A, FABP7, FBXO32, FGF13, FRMD3, GPC5, GRIK1, GRIP1, H1-2, H2BC4, H4C8, HIPK2, HOPX, KALRN, KCNMA1, KRT7, KRT80, LAMA3, LIMCH1, LRP2, LYST, MAP2, MATN2, MB21D2, MCC, MUCL1, MYLK, MYO1B, NAALADL2, NCKAP5, NEDD9, NHS, NKAIN1, PALLD, PLA2G2A, PRICKLE2, PRKG1, RALYL, RANBP3L, RARRES1, RORA, SAMD4A, SCIN, SEC14L2, SLC7A8, SMIM5, SSBP2, STC2, SYBU, SYTL2, TCF7L1, TMEM117, TMEM178B, TMEM40, TSPAN5, TUBA1A, ZNF704

Column: supplementary_table_s4_deg_list_for_expression_based_clusters_bbaf603.xlsx-breast_cancer_down-Unnamed_18
Genes (68): ABCC2, ALDH3B2, ANKRD37, ARL15, B3GALT5, BAMBI, BCAS1, CLEC3A, COL3A1, CPE, CPEB2, CYP1A1, CYP4F8, EDN1, EGLN3, EPB41L4A, FABP7, FBXO32, FGF13, FRMD3, GRIK1, H2AC25, H2AC6, H2BC15, H2BC4, H2BC5, H4C8, HIPK2, HOPX, ITPR1, KALRN, KCNMA1, KRT80, LIMCH1, LRP2, LURAP1L, LXN, LYST, MAP2, MATN2, MUCL1, MYLK, MYO1B, NAALADL2, NEDD9, NHS, NKAIN1, NRXN3, PALLD, PCP4, PLA2G2A, PRICKLE2, PRKG1, PRSS23, RANBP3L, RARRES1, SCIN, SLC7A8, SSTR2, STC2, SYBU, TMEM40, TSPAN5, TUBA1A, TXNIP, UBL3, UGT2B15, ZNF704

Column: supplementary_table_s4_deg_list_for_expression_based_clusters_bbaf603.xlsx-pancreatic_cancer_up-Unnamed_3
Genes (139): ADAM28, ADAMTS9, AGBL4, ALDH1A2, ANKFN1, ANKRD36C, ANXA10, ARHGEF38, ARMH1, ATP10B, BCAS1, BTNL8, CACNA1D, CACNG8, CASR, CATSPERB, CCDC183, CCDC85A, CCSER1, CEACAM6, CLDN18, COL9A2, CPNE4, CRACD, CXCL17, CYP3A5, DEPTOR, DMBX1, DNAH5, DOC2B, DOCK3, DUOX2, DUOXA2, DYNC2H1, EDA, EDIL3, ENTREP2, ERN2, FER1L6, FMO5, FRMD3, FRY, FSIP2, FUT8, GCNT1, GNA14, GRID1, GRIK2, GUCY1A2, HILPDA, HSF4, HTR1F, IL1RAPL2, KBTBD12, KCND2, KCNH8, KCNQ3, KIF26B, LRP1B, LRRN1, LUZP2, MACC1, MAGI1, MAP2, MECOM, MEGF6, MEIS1, MSR1, MUC1, MUC3A, MUC4, MUC5AC, MUC5B, MUCL3, NAALADL2, NALF1, NBEA, NBEAL2, NCKAP5, NKAIN3, NLGN1, NPAS3, NPSR1, NR3C2, NR5A2, NRG3, NTRK3, ONECUT1, PADI1, PCED1B, PDE4C, PGGHG, PIEZO2, PIP5K1B, PLB1, PLCB4, PPARG, PPM1L, PPP2R2B, PRKG1, PRKN, PSCA, RAPGEF5, RERG, RGS7, RIMS2, RNF183, ROR1, SCIN, SCN9A, SCTR, SIPA1L2, SLC24A3, SORBS2, SORCS2, SPIRE2, STPG2, STXBP6, SULT1C2, TCHH, TENM3, TENM4, TFF1, THRB, TMC5, TMEM163, TMEM178B, TMEM232, TNFAIP2, TOX, TSHZ2, UTY, WFDC10B, XKR6, ZC3H12B, ZMAT1, ZNF19, ZNF608, ZNF804A

Column: supplementary_table_s4_deg_list_for_expression_based_clusters_bbaf603.xlsx-pancreatic_cancer_up-Unnamed_6
Genes (143): ABCB1, ACSM3, ACSS3, ADAMTS1, ADARB2, AGBL4, ALB, ALKAL2, AMBP, ANKRD1, ANKS1B, ANPEP, ASXL3, AUTS2, BACH2, BCL2, BEX1, C3, C6, CACNA1D, CADM1, CADPS, CALD1, CALN1, CAMK1D, CASR, CCDC141, CCL2, CCN1, CCN2, CELF2, CFTR, CHST9, CLDN10, CLU, CNTN4, CRYAB, CSMD2, CTNND2, CTRC, CTTNBP2, CXCL1, CXCL6, CXCL9, DACH1, DCDC2, DEFB1, DLG2, DSCAML1, DTNA, ENTREP2, ERBB4, ERO1B, ESRRG, FGF13, FILIP1L, FLRT2, FRAS1, FXYD2, FYN, GSTA1, GUCY1A2, GYPC, HSPA1A, HSPA1B, ID4, ITIH5, KCNH8, LDLRAD4, LEFTY1, LRMDA, MAGI1, MAP2, MAPK10, MMP7, MPPED2, MUC6, NBEA, NCALD, NCAM1, NR3C2, NR5A2, NRXN3, NUAK2, ONECUT1, PAK3, PAK5, PCDH17, PCDH9, PCK1, PDE3A, PDGFD, PDLIM3, PIGR, PKHD1, PKNOX2, PLCB1, PLXDC2, PMEPA1, POU6F2, PRKN, PRSS2, PTPRD, RAI2, RALYL, RASD1, RASGRP3, RBP1, RELN, RERG, RFTN2, RHEX, SCN9A, SCTR, SEMA3E, SEMA6A, SEMA6D, SERPINA1, SERPINA3, SFRP5, SIM1, SLC3A1, SLC4A4, SLIT2, SORBS2, SOX6, SPP1, STXBP6, SV2B, TAMALIN, TCIM, TESC, TM4SF4, TTN, TTR, TUBA1A, UTY, VAV3, VIM, VNN1, ZBTB16, ZMAT1, ZNF608

Column: supplementary_table_s4_deg_list_for_expression_based_clusters_bbaf603.xlsx-pancreatic_cancer_up-Unnamed_9
Genes (44): ABTB3, ADGRL3, AQP5, BACH2, BAG3, CACNA1C, CADM1, CCN2, CD247, CDH19, DDIT3, DDR2, DLGAP1, DNAJB1, EPHA4, EPHB3, FYN, GPC5, GULP1, HERPUD1, HMGA2, HSPA1A, HSPA1B, HSPA6, HSPD1, HSPH1, IGFBP3, IGFBP5, KHDRBS3, LSAMP, MUC13, NAALAD2, PCSK1N, PEG10, PLXDC2, PTPRR, RAI2, RGCC, RGS16, SERPINA1, SESN3, SLC9C1, TNFRSF11B, ZFAND2A

Column: supplementary_table_s4_deg_list_for_expression_based_clusters_bbaf603.xlsx-pancreatic_cancer_up-Unnamed_12
Genes (146): ABCA10, ABTB2, ABTB3, ADGRL3, ALPK3, AQP5, AREG, ARL14, BACH2, BNIP5, C11orf96, CA8, CACNA1C, CADM1, CARD18, CCL20, CCN2, CD83, CDH19, CEACAM6, CEMIP, CHRM3, CLDN10, CLDN18, COL1A2, COL3A1, COXFA4L2, COXFA4L3, CPA6, CRTAC1, CTRC, CTSE, CXCL1, CXCL14, CXCL2, CXCL3, CXCL5, CXCL8, CYP1B1, CYP3A5, DDR2, DEFB1, DLGAP1, DMBT1, DPP10, EDN1, EGR3, EMP1, EPHA4, EPHB3, EREG, F3, FHIP1A, FRMD5, FUT9, GABRP, GDA, GJA1, GNGT1, HDAC9, HERPUD1, HHLA2, HKDC1, HMGA2, HS6ST3, HSPA1A, HSPH1, IER3, IFI27, IGFBP5, IGSF11, INSIG1, ITGA2, ITPKC, KCNH8, KHDRBS3, LAMA3, LAMC2, LARGE1, LCN2, LDLRAD4, LIF, LRMDA, LSAMP, LUM, LYZ, MACC1, MACROD2, MEGF11, MGP, MIA, MMP1, MMP20, MMP7, MSR1, MUC13, MUC16, MYRFL, NFKB1, NFKBIA, NIBAN1, NIM1K, NRG3, OLFM4, PADI1, PCSK1N, PCSK5, PEG10, PGC, PHGR1, PI3, PIEZO2, PIGR, PLAT, PLAUR, PLCB1, PMEPA1, POU2F2, PPARG, PRSS2, PTGS2, PTX3, RARRES1, RASGRP3, RGCC, RGS6, RNASE1, RNF39, S100A4, SERPINA1, SERPINA3, SERPINB2, SHISA2, SLC24A3, SLC6A14, SLC9C1, SLURP2, SPINK1, TAGLN, TESC, TM4SF1, TM4SF20, TNFAIP3, TNFRSF11B, TSPAN8, VCAN

Column: supplementary_table_s4_deg_list_for_expression_based_clusters_bbaf603.xlsx-pancreatic_cancer_up-Unnamed_15
Genes (143): ADIRF, AKAP12, AKR1C2, ANPEP, ASPM, BAG3, BCAR3, C11orf96, C1R, C3, CALD1, CAMK1D, CAMK4, CARD18, CCDC80, CCNB1, CD109, CD74, CDKN1C, CDKN2A, CENPF, CLDN5, COL1A1, COL6A2, CRYAB, CSGALNACT1, CXCL2, CXCL5, CXCL9, CXCR4, DDIT4, DUSP2, EEF1G, F3, FKBP5, FN1, G0S2, GAPDH, GNLY, GPC6, GREB1L, HLA-DPA1, HLA-DQA1, HLA-DRA, HLA-DRB1, HMGB3, HSD17B6, HSPA1B, HSPA6, HSPD1, IFI27, IFITM1, IFITM3, IGFBP7, IL1B, IMMP2L, KLRC2, KRT14, KRT16, KRT17, KRT5, KRT6A, KRT7, KRT81, KYNU, LAMA3, LDHB, LGALS1, LINGO2, LRMDA, MGST1, MKI67, MMP9, MT1E, MT1G, MT1H, MT1M, MT1X, MT2A, MUC6, NDRG1, NEGR1, NFKB1, NME2, NNMT, NR4A1, PCSK1N, PDE10A, PDE3A, PDE4B, PDE4D, PID1, PIK3C2G, PLAAT4, PLAUR, PMEPA1, PTGES, PTPRM, PTTG1, RAB31, RARRES1, RBP1, RGS2, RHEX, RIMKLB, RIPOR2, RPS10, RPS27A, RPS4X, RPS7, RRAD, RRM2, S100A2, S100A9, SAA1, SACK1A, SDK1, SERPINA3, SERPINB2, SERPINB3, SERPINE1, SLC2A3, SLC35F3, SRGN, STC1, TAF4B, TAGLN, TGFBI, TGM2, TIMP1, TIMP3, TNFAIP3, TNS4, TOP2A, UBE2C, VCAN, VIM, WNT9A, ZBTB16, ZC3H3, ZEB2, ZFAND2A, ZNF114

Column: supplementary_table_s4_deg_list_for_expression_based_clusters_bbaf603.xlsx-pancreatic_cancer_up-Unnamed_18
Genes (75): ADH1C, AGR2, AGR3, ANXA10, BPIFB1, CA9, CASR, CEACAM5, CEACAM6, CHD9NB, CITED1, CLDN18, CP, CTSE, CXCL17, DOC2B, EDIL3, EGLN3, FAM3D, GAPDH, GDA, GPX2, GSTA1, HLA-DRB5, HPGD, IFITM1, IFITM2, IFITM3, IGFBP1, IGFBP2, IL1R2, KLF2, KRT23, LCN2, LEFTY1, LGALS4, LY6D, LYZ, MIA, MMP7, MT1G, MT1H, MUC1, MUCL3, NME2, NTRK3, OLFM4, PHGR1, RFX2, RPS10, RPS27A, RPS4X, RPS7, S100A4, SCD, SCIN, SCTR, SEMA4A, SLC40A1, SLPI, SPINK1, SULT1C2, TCN1, TFF1, TFF2, TFF3, TM4SF1, TM4SF4, TMEM163, TMEM45A, TSPAN1, TSPAN8, TXNIP, UPK1B, WFDC2

Column: supplementary_table_s4_deg_list_for_expression_based_clusters_bbaf603.xlsx-pancreatic_cancer_down-Unnamed_3
Genes (169): ABTB3, ADIRF, AKAP12, AKR1C2, ANKRD1, ANPEP, AQP5, AREG, ARHGAP15, BAG3, BCL2, C11orf96, C1R, C3, CADM1, CALD1, CAMK4, CCL20, CCL5, CCN1, CCN2, CCNB1, CD109, CD83, CDKN1C, CDKN2A, CLDN5, COL6A2, COXFA4L3, CRYAB, CSGALNACT1, CXCL1, CXCL14, CXCL2, CXCL3, CXCL5, CXCL8, CXCR4, CYP1B1, DDIT3, DDIT4, DDR2, DEFB1, DLGAP1, DNAJB1, DUSP2, EDN1, EEF1G, EGR1, EMP1, EREG, F3, FOSB, FXYD2, G0S2, GAPDH, GEM, GPC6, H2BC11, H4C3, HERPUD1, HLA-DPA1, HLA-DQA1, HLA-DRA, HLA-DRB1, HMGB3, HSPA1A, HSPA1B, HSPA6, HSPD1, HSPH1, ICAM1, IER3, IFI27, IGFBP2, IGFBP5, IGFBP7, KRT14, KRT16, KRT17, KRT5, KRT6A, KRT7, KRT81, LAMA3, LDHB, LGALS1, LIF, LINGO2, MGST1, MMP9, MT1E, MT1G, MT1H, MT1M, MT1X, MT2A, MYLIP, NEGR1, NFKBIA, NIM1K, NME2, NNMT, NR4A1, NUAK2, PCK1, PCSK1N, PDE10A, PDE3A, PDE3B, PDE4B, PEG10, PLAAT4, PLAUR, PMEPA1, PTGES, PTGS2, PTPRC, PTTG1, RAB31, RARRES1, RASD1, RASGRP3, RBP1, RGCC, RGS16, RGS2, RIMKLB, RIPOR2, RPS10, RPS27A, RPS4X, RPS7, RRAD, S100A2, S100A4, S100A9, SAA1, SACK1A, SACK1D, SERPINA1, SERPINA3, SERPINB2, SERPINE1, SHISA2, SLIT2, SLPI, SNAI1, SRGN, STAT4, STC1, TAF4B, TAGLN, TGFBI, TGM2, TIMP1, TIMP3, TNFAIP3, TNS4, TOP2A, TUBA1A, TULP2, UBE2C, VASN, VCAN, VIM, ZEB2, ZFAND2A, ZNF114

Column: supplementary_table_s4_deg_list_for_expression_based_clusters_bbaf603.xlsx-pancreatic_cancer_down-Unnamed_6
Genes (196): ACER2, ADIRF, AFMID, AGR2, AGR3, ANGPTL4, ANKFN1, ANKRD36C, ANKRD37, ANXA10, AQP5, AREG, ATP10B, BCAR3, BCAS1, BPIFB1, BTNL8, CA9, CABYR, CACNG8, CARD18, CCDC183, CCL20, CCNE2, CCSER1, CD109, CDKN1C, CDKN2A, CEACAM5, CEACAM6, CEMIP, CENPF, CLDN18, COL6A2, CPNE4, CRACD, CSKMT, CSRNP2, CTSE, CXCL17, DALRD3, DOC2B, DOCK3, EDIL3, EGLN3, EIF4A3, EMP1, EPHA4, EPHB3, EREG, ERN2, F3, FAM3D, FAM53C, FER1L6, FOXA3, FSIP2, FUT8, G0S2, GAPDH, GCNT1, GNA14, GREB1L, GRIN2D, GRK6, GSDMB, H2BC11, H2BC18, H3C12, HILPDA, HLA-DRB5, HMGA2, HMGB3, HPGD, HTR1F, IFI27, IFITM1, IGFBP2, IGFBP3, IL1R2, ITPKC, KBTBD12, KCND2, KCNQ3, KIF26B, KLF2, KRT14, KRT16, KRT17, KRT23, KRT5, KRT6A, KRT7, KRT81, LAMA3, LAMC2, LDHB, LUZP2, LY6D, MAFB, MECOM, MED29, MEGF6, MEPCE, MIA, MKI67, MUC1, MUC16, MUC3A, MUC4, MUC5AC, MUC5B, MUCL3, NBEAL2, NDRG1, NKAIN3, NPL, NPSR1, NRG3, NTRK3, OAT, PADI1, PCED1B, PDE10A, PDE4D, PGGHG, PI3, PIK3R3, PIP5K1B, PLAUR, PLB1, PLCB4, PLEKHA4, PNPLA2, POLR2A, POU3F1, PPARG, PSCA, PTGES, PTGS2, PTPRR, PTTG1, RAB31, RGS2, RGS7, RIMKLB, RNASE1, RNF183, RNF39, ROR1, S100A2, S100A4, S100A9, SAA1, SACK1A, SACK1D, SAE1, SCD, SCIN, SDK2, SERPINB3, SERPINE1, SIPA1L2, SLC40A1, SLC6A14, SLC6A8, SLPI, SNAI1, SOCS1, SORCS2, SOX7, SPINDOC, SPIRE2, SULT1C2, TAF4B, TENM4, TEX14, TFF1, TFF2, TFF3, TGFBI, TGM2, TMC5, TNFAIP2, TNFRSF10D, TNS4, TOP2A, TSPAN1, TXNIP, UAP1, UPK1B, WNT9A, ZC3H3, ZNF114, ZNF584, ZNF804A

Column: supplementary_table_s4_deg_list_for_expression_based_clusters_bbaf603.xlsx-pancreatic_cancer_down-Unnamed_9
Genes (279): ABHD8, ADAM28, ADAMTS1, ADAMTS9, ADH1C, ADIRF, AFMID, AGBL4, AGR3, AK8, AKR1C2, ALDH1A2, ANGPTL4, ANKFN1, ANKRD36C, ANPEP, ANXA10, ARHGEF38, ARMH1, ASPM, ATP10B, ATP1A3, AZIN2, BCAR3, BCAS1, BPIFB1, C1R, C2CD4A, C3, CA9, CABYR, CACNG8, CALD1, CARD18, CASR, CATSPERB, CATSPERG, CCDC183, CCDC200, CCDC80, CCDC85A, CCNB1, CCNE2, CCSER1, CD74, CDKN1C, CDKN2A, CEACAM6, CFAP45, CHD9NB, CITED1, CLDN18, CLDN5, COL1A1, COL6A2, COL9A2, CPNE4, CRACD, CROCC, CRTAC1, CSKMT, CTNNA3, CXCL17, DALRD3, DMBX1, DOC2B, DOCK3, DUOX2, DUOXA2, DYNC2H1, EDIL3, ENPP1, ENTREP2, ERN2, FADS3, FAM3D, FER1L6, FKBP5, FN1, FOS, FOXA3, FSIP2, FUT8, GCH1, GCNT1, GNA14, GPC6, GPX2, GREB1L, GRID1, GUCY1A2, H1-5, H2AC11, H2AC12, H2AC16, H3-7, H3C12, HAS3, HLA-DPA1, HLA-DQA1, HLA-DRA, HLA-DRB1, HLA-DRB5, HMGB3, HPGD, HSF4, HTR1F, ICAM1, IFITM1, IFITM2, IFITM3, IL1B, IL1R2, IL1RAPL2, IMMP2L, ITPKC, ITPR1, KBTBD12, KCND2, KCNQ3, KLF2, KRT14, KRT17, KRT23, KRT5, KRT6A, KRT7, KRT81, KYNU, LAMA3, LDHB, LEFTY1, LINGO2, LRMDA, LRP1B, LRRN1, LUZP2, LY6D, MAGI1, MAPK10, MATN1, MECOM, MED29, MEGF6, MEPCE, MGST1, MKI67, MLC1, MMP9, MT1E, MT1G, MT1H, MT1M, MT2A, MUC1, MUC3A, MUC4, MUC5AC, MUC5B, MUC6, MUCL3, MYCL, NAALADL2, NALF1, NBEAL2, NEGR1, NKAIN3, NLGN1, NNMT, NPAS3, NPL, NPSR1, NPTX1, NR3C2, NR5A2, NRG3, NTRK3, OLFM4, ONECUT1, PADI1, PDE10A, PDE3A, PDE4D, PDGFD, PELI2, PGGHG, PIEZO2, PIK3C2G, PIK3R3, PKHD1, PLAAT4, PLB1, PLEKHA4, PLIN5, PNPLA2, POU3F1, PPARG, PPP2R2B, PRKCG, PSCA, PTCH2, PTGES, PTPRM, RAB26, RAB31, RAPGEF5, RASL11A, RERG, RFX2, RGS7, RHEX, RIMKLB, RIPK1, RNF183, ROR1, RRAD, RRM2, S100A2, S100A9, SACK1A, SAE1, SCIN, SCN9A, SCTR, SDK1, SDK2, SDR42E2, SEMA4A, SEMA6D, SERPINB3, SERPINE1, SLC35F3, SLC4A4, SORCS2, SOX7, SPINDOC, SPIRE2, STPG2, SULT1C2, TAF4B, TBC1D31, TCIM, TENM3, TENM4, TEX14, TFF1, TFF2, TGFBI, TIMP1, TM4SF4, TMEM163, TMEM178B, TMEM232, TMEM238L, TNFAIP2, TNFRSF10D, TNFSF15, TNK1, TNS4, TOP2A, TSPAN1, TTN, TXNIP, UPK1B, UTY, VAMP1, VASN, VWA3B, WNT9A, XKR6, ZBTB16, ZC3H12B, ZMAT1, ZNF114, ZNF19, ZNF584, ZNF608, ZNF804A, ZNF844

Column: supplementary_table_s4_deg_list_for_expression_based_clusters_bbaf603.xlsx-pancreatic_cancer_down-Unnamed_12
Genes (89): AFMID, AGBL4, AGR3, ANKRD36C, ANPEP, ATP10B, AZIN2, C1R, CA9, CASR, CCDC183, COL6A2, CSKMT, DALRD3, DOC2B, DOCK3, EDIL3, ENTREP2, FADS3, FER1L6, FKBP5, GCNT1, GNA14, GPC6, GRID1, H3C12, HLA-DRB5, HMGB3, HPGD, HTR1F, IFITM1, IFITM2, IFITM3, KBTBD12, KCND2, KCNQ3, KRT14, KRT5, KRT6A, KRT81, LDHB, LINGO2, LRP1B, LUZP2, LY6D, MT1E, MT1G, MT1H, MT1M, MT2A, MUC3A, MUCL3, NPSR1, NR5A2, NTRK3, ONECUT1, PDE10A, PDE3A, PGGHG, PID1, PIK3R3, PPP2R2B, PTGES, PTPRM, RAB26, RAPGEF5, RASD1, RGS2, RNF183, SACK1A, SCIN, SERPINB3, SLC35F3, SNAI1, SORCS2, SOX7, SPINDOC, SRGN, TENM4, TEX14, TMEM178B, UPK1B, ZBTB16, ZC3H12B, ZNF114, ZNF19, ZNF584, ZNF608, ZNF804A

Column: supplementary_table_s4_deg_list_for_expression_based_clusters_bbaf603.xlsx-pancreatic_cancer_down-Unnamed_15
Genes (298): ABCA10, ABTB3, ACER2, ACSM3, ADAM28, ADAMTS9, ADGRL3, ADH1C, AGBL4, AGR2, AGR3, AK8, ALPK3, ANKFN1, ANKRD36C, ANXA10, AP3B2, AQP5, ARHGEF38, ARL14, ARMH1, ATF3, ATP10B, ATP1A3, AUTS2, BAMBI, BCAS1, BNIP5, BPIFB1, BTNL8, C2CD4A, C2CD4B, CA8, CA9, CABYR, CACNA1C, CACNA1D, CACNG8, CADM1, CASR, CATSPERB, CATSPERG, CCDC181, CCDC183, CCDC85A, CCN2, CCSER1, CEACAM5, CEACAM6, CEBPA, CEMIP, CFTR, CHD9NB, CHRM3, CITED1, CLDN10, CLDN18, COL9A2, CP, CPA6, CPNE4, CRACD, CRISPLD2, CSRNP2, CTSE, CXCL17, CYP1B1, CYP3A5, DALRD3, DCDC2, DEPP1, DEPTOR, DIPK2A, DLG2, DMBX1, DNAH5, DOC2B, DOCK3, DUOX2, DUOXA2, DYNC2H1, EAF2, EDA, EDIL3, EGLN3, ENPP1, ENTREP2, EPHA4, EPHB3, ERN2, ERO1B, F5, FAM3D, FER1L6, FMO5, FOXA3, FOXJ1, FRAS1, FRY, FSIP2, FUT8, FUT9, FZD8, GABRP, GADD45G, GDA, GDF15, GNA14, GPX2, GRID1, GRIK2, GRIN2D, GSDMB, GUCY1A2, GULP1, H2BC18, H2BC26, H3-7, H4C3, HDAC9, HERPUD1, HES1, HHLA2, HLA-DRB5, HMGCS1, HSF4, HSPA2, HTR1F, IGFBP1, IGFBP3, IGSF11, IL17RB, IL1R2, IL1RAPL2, INSIG1, IRF8, ITGBL1, KBTBD12, KCND2, KCNH8, KCNQ3, KHDRBS3, KIF26B, KLF2, KRT23, LARGE1, LCN2, LEFTY1, LEKR1, LGALS4, LIF, LRATD1, LRP1B, LRRN1, LSAMP, LUZP2, LYZ, MACC1, MAFA, MAGI1, MAP2, MARCHF3, MECOM, MEIS1, MMP1, MMP7, MSR1, MUC1, MUC13, MUC3A, MUC5AC, MUC5B, MUCL3, MYBPC1, NAALADL2, NBEA, NBEAL2, NCKAP5, NFKBIZ, NKAIN3, NLGN1, NPAS3, NPL, NPSR1, NR3C2, NR5A2, NRG3, NTN4, NTRK3, OAT, OLFM4, ONECUT1, PADI1, PAK3, PCED1B, PCSK5, PDE4C, PDGFB, PDK4, PGC, PGGHG, PHGR1, PIGR, PIK3R3, PIP5K1B, PLB1, PLCB1, PLCB4, PLCG2, PLEKHA4, PLXDC2, PNPLA2, POLR2A, POU2F2, POU3F1, PPARG, PPM1L, PPP2R2B, PRKCG, PRKG1, PRKN, PRSS2, PSCA, PTPRD, RANBP17, RAPGEF5, RASGRP3, RASL11A, RERG, RFX2, RGS16, RGS7, RNASE1, RNF183, RNF39, ROR1, SCD, SCIN, SCN9A, SCTR, SEMA4A, SEMA6A, SEMA6D, SESN3, SHISA2, SIPA1L2, SLC3A1, SLC40A1, SLC4A4, SLC6A14, SLC6A8, SLC9C1, SORBS1, SORBS2, SOX5, SPINK1, SPIRE2, STXBP6, SULT1C2, TCHH, TCN1, TENM3, TENM4, TENT5C, TESC, TFF1, TFF2, TFF3, THRB, TLE4, TM4SF1, TM4SF4, TMC5, TMEM163, TMEM178B, TMEM232, TMEM238L, TNFAIP2, TNFRSF11B, TNK1, TOX, TSHZ2, TSPAN1, TSPAN8, UPK1B, UTY, VNN1, VWA3B, WFDC10B, XKR6, ZC3H12B, ZMAT1, ZNF19, ZNF584, ZNF608, ZNF804A, ZNF821, ZNF844

Column: supplementary_table_s4_deg_list_for_expression_based_clusters_bbaf603.xlsx-pancreatic_cancer_down-Unnamed_18
Genes (189): ABTB2, ABTB3, ADGRL3, ADIRF, AFMID, AKAP12, AKR1C2, ANGPTL4, ANKRD1, ANPEP, ARHGAP15, BAG3, BAMBI, BCAR3, C11orf96, C1R, C3, CABYR, CADM1, CALD1, CAMK1D, CAMK4, CARD18, CATSPERG, CCDC200, CCDC80, CCL5, CCN1, CCNE2, CD109, CD83, CDKN2A, CHRNA7, CLDN5, COL1A1, COL1A2, COL3A1, COL6A2, CRISPLD2, CROCC, CRTAC1, CRYAB, CSGALNACT1, CSRNP2, CXCR4, DDIT4, DLGAP1, DNAJB1, DUSP2, EGR3, EIF4A3, FADS3, FAM117A, FAM53C, FKBP5, FN1, G0S2, GEM, GNGT1, GPC6, GREB1L, H2AC11, H2BC11, H2BC5, H3C12, HAP1, HEXIM1, HKDC1, HLA-DQA1, HMGA2, HMGB3, HSPA1A, HSPA1B, HSPA2, HSPA6, HSPH1, ID2, IGFBP5, IL1B, IMMP2L, INTS6, ITPR1, KLHL15, KRT14, KRT16, KRT17, KRT5, KRT6A, KRT81, KYNU, LAMA3, LDHB, LINGO2, LRMDA, MACROD2, MAFA, MAFB, MATN1, MED29, MEPCE, MGP, MMP9, MUC16, MYLIP, MYRFL, NDRG1, NEGR1, NFKBIZ, NPL, NR4A1, NUAK2, NUP210L, OAT, PCSK1N, PDE10A, PDE3A, PDE3B, PDE4B, PDGFB, PEG10, PID1, PIEZO2, PIK3C2G, PIK3R3, PLCG2, PLXDC2, PMEPA1, POLR2A, POU3F1, PPP1R3C, PTGES, PTPRC, PTPRM, RAB26, RAB31, RASD1, RBP1, RELT, RGS16, RGS2, RGS6, RHEX, RIMKLB, RIPK1, RIPOR2, RRAD, RRM2, S100A9, SAA1, SACK1A, SACK1D, SAE1, SAMSN1, SDK1, SERPINB2, SERPINB9, SERPINE1, SLC2A3, SLC35F3, SLIT2, SNAI1, SOCS1, SORCS2, SOX7, SPINDOC, SPP1, SRGN, STC1, TAF4B, TBC1D31, TENT5C, TEX14, TGFBI, TGM2, TIMP3, TNFRSF10D, TNS4, TSPYL2, UAP1, VAMP1, VASN, VCAN, VIM, WNT9A, ZBTB16, ZCWPW1, ZEB2, ZFAND2A, ZNF114

Column: supplementary_table_s5_deg_list_for_cluvar_subclones_bbaf603.xlsx-breast_cancer_up-Unnamed_3
Genes (21): AMZ1, BRINP3, CLIC3, COX6C, CREB3L1, H2AJ, ISG20, KAT6B, MGP, NME4, OLFML3, PTGES, ROBO2, RPL22L1, RPS8, SCD, SMIM22, SMYD3, TFF1, TFF3, ZNF385D

Column: supplementary_table_s5_deg_list_for_cluvar_subclones_bbaf603.xlsx-breast_cancer_up-Unnamed_6
Genes (61): ABCD3, ADIRF, AFF3, ALCAM, ANK3, ANXA2, ARL15, ATXN1, BACH1, BCAS1, BRINP3, CCSER1, CLIC3, CLU, CTSD, DHRS2, DST, DTNA, ERBB4, FHIT, FMN1, GPC5, GREB1L, GRIK1, GRIP1, GSTM3, H1-2, H2AC6, H2BC15, H2BC4, H4C8, HS6ST3, HSD17B1, ID1, IMMP2L, INPP4B, KITLG, KRT18, KRT7, KRT8, LONRF2, MACROD2, MYH9, NCAM2, NCKAP5, PRKG1, RALYL, ROBO2, RORA, S100A10, S100A14, S100A6, SELENOM, SLC12A2, SLC4A8, SMYD3, SNCG, TCF7L1, THSD4, TSTD1, UBL3

Column: supplementary_table_s5_deg_list_for_cluvar_subclones_bbaf603.xlsx-breast_cancer_up-Unnamed_9
Genes (27): ADIRF, ANKRD37, DBI, FABP7, FTH1, FTL, GSTM3, H1-2, H2AC6, H2BC15, H2BC4, H4C8, HSPB1, ID1, ID3, IGFBP5, KRT7, LURAP1L, LXN, MUCL1, NUPR1, S100A1, S100A10, S100A6, SELENOM, TMSB4X, TSTD1

Column: supplementary_table_s5_deg_list_for_cluvar_subclones_bbaf603.xlsx-breast_cancer_up-Unnamed_12
Genes (286): ACAT2, ACTG1, ADAMTS19, ADIRF, AGR2, AMZ1, ANGPT1, ANLN, ANP32E, APOE, AQP3, AREG, ARHGAP11A, ARL6IP1, ARMC7, ASPM, ATAD2, AURKA, AURKB, BCL2, BEX3, BIRC5, BRCA1, BRINP3, BRIP1, BRME1, BST2, BUB1B, C6orf141, CALM1, CCNA2, CCNB1, CCNB2, CCNE2, CDC20, CDC25C, CDCA3, CDCA8, CDK1, CDKN3, CDT1, CENPE, CENPF, CENPM, CENPN, CENPU, CEP55, CHAC1, CHCHD7, CIT, CKB, CKS2, CLIC3, CLSPN, CLSTN2, CNIH2, CNTD1, COL21A1, COX6C, CRABP2, CRACR2B, CREB3L1, DDIT4, DDX39A, DEK, DENND1B, DEPDC1, DHFR, DIAPH3, DLGAP5, DNMT1, DPYD, DTL, DTYMK, DUT, E2F1, EIF4EBP1, EPHA6, ERBB4, EXO1, EZH2, FABP5, FAM111A, FAM111B, FARP1, FBXO5, FOSB, FOXP2, FTL, GAPDH, GAS2L3, GCHFR, GDPD3, GINS2, GMNN, GNG4, GPAT3, GPR158, GPSM2, GREB1L, GTSE1, GULP1, H1-10, H1-5, H2AC20, H2AJ, H2AZ1, H4C3, HBA1, HELLS, HJURP, HLA-A, HMGB1, HMGB2, HMGB3, HMGN2, HMMR, HSD17B1, HSP90AA1, IER3, IGFBP4, ISG20, ITGA2, JUN, KAT6B, KCNH1, KCNK5, KCNQ5, KCNT2, KIF11, KIF14, KIF18B, KIF20A, KIF20B, KIF23, KIF2C, KIF4A, KIFC1, KLF2, KNL1, KNSTRN, KPNA2, KRT18, KRT8, KRT81, LAT2, LMNB1, LOC400499, LRP1B, MAB21L4, MAD2L1, MALRD1, MAN1A1, MAST4, MCM10, MCM3, MCM5, MCM7, MDK, MELK, MESP1, MGP, MKI67, MND1, MOB3B, MPPED1, MSMB, MT-ND6, MT1X, MT2A, MYBL2, MYL9, MYRIP, NALF1, NASP, NAV3, NCAPG, NCAPG2, NCMAP, NDC80, NEK2, NMB, NME4, NOS1AP, NUCLEOLIN, NUF2, NUSAP1, NXN, OLFML3, P2RX4, PBK, PCDH19, PCLAF, PCNA, PDE10A, PDE4B, PDE4D, PDLIM1, PDZK1, PGCKA1, PGR, PHF19, PHLDA2, PIF1, PITX1, PKIB, PLK1, PLXDC2, POLD3, POLQ, PPP1R3A, PRC1, PRDX1, PRIM1, PRIM2, PRR11, PSRC1, PTGER3, PTGES, PTMA, PTPRM, PTPRN2, PTTG1, PYCARD, RAD51, RAD51B, RANBP1, RANBP17, RBBP8, RBL1, RGS16, RHOV, ROBO2, RPL22L1, RPS8, RRM2, S100A14, S100A4, S100P, SACK1D, SDK1, SFN, SGO1, SGO2, SHISA9, SIVA1, SLC3A2, SLC4A8, SLC5A8, SMC4, SMIM22, SMYD3, SNED1, SPC25, SPINK4, SPMIP8, STMN1, SYNE2, TACC3, TAGLN2, TANGO6, TENM3, TEX14, TEX19, TFF1, TFF3, THSD7B, TIMP1, TK1, TMPO, TOP2A, TPX2, TTC6, TUBA1B, TUBA1C, TUBA4A, TUBB, TUBB3, TUBB4B, TYMS, UBE2C, UBE2S, UBE2T, WDR76, ZNF385D, ZWINT
